Paper: PMC9528698 (part 46 of 51)
Source: Rummagene, which extracts columns of genes from supplementary tables. Genes are given as human symbols even where the study used another organism, and not in the table's order.

Column: NIHMS1835045-supplement-Supp_table_20_10.xlsx-control_TTN-Gene
Genes (995): A4GALT, AAGAB, ABCC4, ABCE1, ABCF1, ACADVL, ACE2, ACER3, ACSL4, ACTA2, ACTB, ACTG1, ACTN1, ACVRL1, ADA, ADAMTS1, ADAMTS14, ADAMTS15, ADAMTS2, ADAMTS4, ADAMTS7, ADAMTSL2, ADGRB3, ADGRE5, ADH1B, ADM, ADRM1, AGBL1, AGBL3, AGBL5, AGPAT5, AKR1A1, AKR1B1, ALDH1A3, ALG3, AMPD1, AMPD2, ANGPTL1, ANGPTL2, ANGPTL4, AP1B1, AP5Z1, APLNR, APOL1, APOL3, ARAP3, ARF4, ARFRP1, ARHGAP29, ARHGDIA, ARHGEF3, ARID3A, ARL16, ARMCX3, ARPC1B, ARPC5, ARPC5L, ARSB, ASIC2, ATAD3B, ATF4, ATG101, ATP13A1, ATP13A3, ATP1B3, ATP2C2, ATP5ME, ATP6V1G1, AUP1, AURKAIP1, B2M, B4GALT3, BACH1, BAG5, BAHCC1, BAZ1A, BCAS2, BCAT1, BCL2L12, BCL3, BGN, BHLHE40, BIN1, BIRC3, BLOC1S2, BLVRB, BMP8A, BMPER, BMPR1B, BOP1, BRCA2, BRIP1, BRIX1, BRK1, BRMS1, BRPF1, BZW1, BZW2, C11orf24, C11orf96, C19orf18, C1R, C1S, C3, C6, C7, C8orf33, CA1, CA2, CA3, CALHM2, CALU, CAP1, CATSPERB, CAVIN1, CAVIN3, CBX3, CCBE1, CCDC47, CCDC97, CCL11, CCL2, CCN1, CCN4, CCNF, CCT2, CCT3, CCT5, CCT6A, CD14, CD248, CD63, CD82, CDC26, CDC37, CDC42EP1, CDC42EP2, CDC7, CDH18, CEBPD, CEMIP2, CENPF, CENPX, CEP85, CFAP161, CFAP77, CFAP97, CFD, CFL1, CHAF1B, CHI3L1, CHPF2, CHRDL2, CHSY1, CILP, CKAP4, CLDN14, CLIC1, CLIC4, CLNK, CLSPN, CLUH, CNTN5, CNTNAP2, COCH, COL15A1, COL27A1, COL6A1, COL6A2, COMMD2, COPS6, COPS8, COQ10B, COXFA4L2, CSF1, CSF1R, CSKMT, CSRNP1, CSRP1, CTSC, CTSL, CUEDC2, CWC25, CXCL1, CXCL10, CXCL12, CYB561, CYFIP2, CYGB, DACT1, DAD1, DAP3, DAPK3, DARS2, DAW1, DAXX, DBN1, DCAF13, DCBLD1, DCUN1D5, DDIT3, DDOST, DDX21, DDX39A, DEGS1, DERL2, DGKD, DHRS7, DHX33, DIAPH3, DLK1, DNAJB1, DNAJC2, DNAJC24, DNHD1, DNMT1, DNPEP, DOCK2, DOK1, DPH3, DRAM1, DRAP1, DRC2, DUS3L, DUSP1, EDC3, EDF1, EDNRB, EEF1A1, EEF1B2, EEF1D, EEF2, EGR1, EGR2, EGR3, EHD1, EHD2, EIF1, EIF1AX, EIF2B4, EIF3G, EIF4A1, EIF4E, EIF4G1, EIF5A, ELANE, ELOVL5, EMC10, EMC6, EMILIN1, EMP3, ENO1, ENOPH1, ENTPD1, ENTPD7, EPB41, EPHA6, EPHX1, ERGIC3, ERH, ESF1, ESR2, ESRRA, ESRRB, ETF1, ETHE1, ETS1, EVA1A, EXOSC1, EYA1, F2RL1, FAAP20, FABP4, FADS1, FADS3, FAM163A, FAM184A, FAM89A, FANCA, FASN, FASTKD2, FAU, FBLIM1, FBXO16, FGF10, FGF7, FHL3, FICD, FKBP14, FLAD1, FLNA, FLNB, FLT3, FMNL1, FOSL1, FOXC1, FRMD3, FST, FTH1, FTL, FUCA2, FUOM, FXYD5, G6PC3, G6PD, GADD45B, GBE1, GBP1, GFPT2, GFUS, GLA, GLIPR1, GLIPR2, GLIS2, GLMP, GMPPB, GNL3, GORAB, GORASP2, GPATCH4, GPC1, GPC5, GPHRA, GPR156, GPR157, GPRC5A, GPSM2, GRIK1, GRIK2, GRIN2A, GRM5, GSE1, GSS, GTF2F1, GTF2IRD1, GTPBP4, GUCY1A1, GXYLT2, H1-0, H1-2, H2AZ1, H3-3B, HAS2, HDAC1, HES1, HGF, HIC1, HIVEP3, HLA-A, HLA-C, HMBS, HMGA2, HMGCR, HMGCS1, HNRNPA1, HNRNPAB, HNRNPF, HNRNPH2, HOOK2, HRH1, HS3ST2, HSP90AB1, HSP90B1, HSPA9, HSPD1, HTATIP2, HYAL2, ID1, ID2, IDH3A, IDH3B, IDI1, IER2, IER3, IER5L, IFITM2, IFITM3, IFRD2, IGDCC4, IGFBP4, IKBKE, IL12RB2, IL15RA, IL18R1, IL32, IL34, ILF2, ILF3, IMP4, IMPDH2, INSL6, INSRR, INSYN2B, IPO7, IRAK2, ISG20, ITGA5, ITPRIP, JMJD6, JUNB, KANK3, KAT5, KAZN, KCND3, KCNE4, KCNH3, KCNJ14, KCNQ1, KCNV2, KDM6B, KIAA0930, KLF10, KLF16, KNL1, KPNA2, KRT10, LAMA4, LAMC2, LAMC3, LARP6, LDHA, LDLR, LETM1, LGALS1, LGALS2, LHFPL4, LIF, LINGO2, LIPG, LMAN1, LMNA, LMNB1, LOXL2, LOXL3, LRCH4, LRRC59, LSAMP, LSM12, LSM2, LSM3, LSM4, LYG2, LYSMD2, M6PR, MAD2L1BP, MAMLD1, MAP2K7, MAPRE1, MARCHF1, MARCHF3, MARCKSL1, MAT2A, MATR3, MCFD2, MCTP2, MED9, MEDAG, MELK, MELTF, MFAP2, MGP, MGST1, MIDN, MIER2, MILR1, MKRN3, MLX, MOB3A, MOCOS, MORF4L2, MPDU1, MPG, MPP7, MRGPRF, MRPL47, MRPL49, MRPL9, MRPS21, MRTO4, MSC, MSMO1, MT-ND6, MT2A, MTA2, MTCH1, MTHFR, MUS81, MYBBP1A, MYC, MYDGF, MYH13, MYH3, MYH4, MYH6, MYH9, MYL6, MYL9, MYO10, NABP1, NACA, NAMPT, NARS1, NDST1, NDUFAF4, NECAB3, NECTIN2, NEU1, NEURL1, NFKB2, NGFR, NID2, NIFK, NIM1K, NIP7, NIT2, NMNAT1, NMNAT2, NOC3L, NOCT, NOLC1, NOP16, NOP56, NOTCH1, NOTCH3, NOVA1, NPC1, NPM1, NPPC, NQO1, NR4A1, NR4A3, NRBF2, NT5C, NT5DC3, NTRK1, NUDC, NUP93, NUPR1, NUSAP1, ODF2, OLFM2, OLFML3, OPA3, ORMDL2, OSBP2, OSMR, OST4, OSTC, OSTM1, OTUB1, P3H1, P4HB, PABPC1, PAK1, PAM16, PAPSS2, PAWR, PAX8, PCBP3, PCNA, PCOLCE, PDCD11, PDGFRA, PDGFRB, PDIA3, PDIA6, PDK1, PDZK1, PECAM1, PEMT, PFDN2, PFN1, PGCKA1, PGD, PGF, PHF23, PHGDH, PI15, PIGH, PIM1, PKDCC, PKM, PKNOX2, PLA2G2A, PLAC9, PLAU, PLAUR, PLEKHA4, PLEKHB2, PLEKHG6, PLIN2, PLK3, PLOD2, PLP2, PLXND1, PNKP, PNO1, POLA2, POLD2, POLR1C, POLR2J, POLR2K, POR, POU2F3, PPA1, PPARG, PPARGC1B, PPFIA3, PPIA, PPIB, PPL, PPM1G, PPP1CA, PPP1R18, PPP4C, PRB2, PRDM16, PRDX1, PREB, PRELID1, PRICKLE3, PRKAA1, PRXL2C, PSMA5, PSMA7, PSMB2, PSMB4, PSMC3, PSMC4, PSMC5, PSMD7, PSME1, PSME2, PTGES2, PTGIR, PTGS1, PTMA, PTMS, PTP4A2, PTPRD, PTX3, PUM3, PUS7, RAB13, RAB26, RAB27A, RABAC1, RABGGTB, RACK1, RAN, RARA, RARRES1, RARRES2, RASL12, RASSF3, RASSF9, RBM8A, RCC1, RCN1, RCN3, RELB, RET, RFX8, RHBDD2, RHBDD3, RHOC, RHOJ, RHOT2, RNF122, RNF145, RNF152, RNF24, RPF2, RPL10, RPL10A, RPL11, RPL12, RPL13, RPL13A, RPL14, RPL15, RPL18, RPL19, RPL21, RPL22, RPL22L1, RPL23, RPL23A, RPL27, RPL27A, RPL28, RPL29, RPL3, RPL31, RPL32, RPL34, RPL35, RPL35A, RPL36, RPL36AL, RPL37, RPL37A, RPL38, RPL4, RPL41, RPL5, RPL6, RPL7, RPL7A, RPL8, RPLP0, RPLP1, RPLP2, RPN2, RPP25, RPS11, RPS12, RPS13, RPS14, RPS15, RPS15A, RPS18, RPS19, RPS2, RPS20, RPS21, RPS23, RPS24, RPS25, RPS26, RPS27, RPS27A, RPS28, RPS29, RPS3, RPS3A, RPS4X, RPS5, RPS6, RPS6KL1, RPS7, RPS8, RPS9, RPSA, RRBP1, RRN3, RSL1D1, RTRAF, RUVBL1, RUVBL2, RWDD1, S100A10, S100A11, S100A16, S100A4, S100A6, S1PR3, SAMSN1, SAT2, SCUBE3, SCYL1, SDAD1, SDF2L1, SEC11A, SEC61A1, SEC61B, SELENBP1, SELENOI, SELENOK, SELENOM, SELENOS, SEPTIN9, SERPINE1, SERPINE3, SERPINH1, SERTAD1, SERTAD3, SET, SGK1, SH2B3, SH2D2A, SH3BGRL3, SH3GL2, SH3KBP1, SH3PXD2A, SHISA5, SHKBP1, SHMT1, SIGMAR1, SINHCAF, SLC17A9, SLC19A3, SLC1A2, SLC25A39, SLC25A6, SLC29A1, SLC2A3, SLC2A6, SLC31A1, SLC35A2, SLC38A1, SLC38A2, SLC39A13, SLC39A7, SLC47A1, SLC4A2, SLC50A1, SLC51A, SLC52A2, SLC60A1, SLC6A9, SLC7A1, SLC7A5, SLC7A6, SLC7A6OS, SLCO2B1, SLFNL1, SMC1A, SMC1B, SMG5, SMG6, SMIM15, SMIM3, SNAPC2, SNF8, SNRPD1, SNRPG, SNX17, SOCS3, SOCS5, SPAG7, SPCS2, SPDYE1, SPDYE2, SPDYE5, SPHK1, SPOCK3, SPRTN, SQLE, SQSTM1, SRA1, SREBF1, SRFBP1, SRGAP1, SRM, SRPX, SRR, SSR1, SSR2, SSR4, ST3GAL1, ST3GAL5, ST6GAL2, STARD4, STAT3, STEAP1B, STIP1, STK10, STK40, STRAP, STUM, STX4, SURF4, SUSD1, SYN3, SYT7, TAF13, TBX20, TCEAL9, TCIRG1, TEAD4, TELO2, TEX30, TFAM, TFRC, TGFB1, TGFB1I1, THBS1, THBS2, THOC6, TIGAR, TIMM17A, TIMM44, TIMM50, TIMP1, TIMP3, TIRAP, TKT, TLE2, TLL1, TM4SF1, TMA7, TMCO1, TMED2, TMED3, TMED9, TMEM106A, TMEM138, TMEM147, TMEM150C, TMEM208, TMEM214, TMEM217, TMEM258, TMEM45A, TMEM51, TMSB10, TMSB4X, TMUB1, TNC, TNFAIP2, TNFAIP6, TNFRSF12A, TNFRSF1A, TNIP2, TOMM22, TOMM40, TOP2A, TOX2, TP53I11, TP53RK, TPI1, TPM2, TPM4, TPMT, TRAPPC1, TRIB1, TRIB2, TRIM29, TRIM47, TRIP10, TRIR, TRMT1, TRMT112, TSPAN11, TSPAN13, TTI2, TUBA1B, TUBA1C, TUBB, TUBB6, TYMP, TYR, UBA52, UBASH3B, UBL5, UBQLN4, UBTD1, UBXN1, UFC1, UHRF1, UPF3B, UPP1, UQCC4, URB1, URB2, URM1, UROD, USB1, UTP11, UTP4, VASN, VASP, VCL, VCP, VDR, VEGFC, VIM, VMP1, WARS1, WDR1, WDR3, WDR4, WDR46, XBP1, XPO5, YARS1, YBX1, YRDC, ZC3H12A, ZCCHC10, ZDHHC9, ZFAND2B, ZFP36, ZIM2, ZNF124, ZNF143, ZNF385A, ZNF513, ZNF593, ZNF668, ZNF746, ZNF830, ZNF93, ZYX

Column: NIHMS1835045-supplement-Supp_table_21_3.xlsx-control_LMNA-Gene
Genes (320): ABCC3, ACE2, ACKR3, ACTB, ACTN1, ADAM12, ADAM19, ADAMTS19, ADAMTS4, ADAMTSL2, ADCY3, ADH1B, AFAP1, AGBL1, AKR1C1, ALDH1A3, AMPD3, ANGPTL2, APLNR, APOD, B2M, BAHCC1, BANP, BCL3, BHLHE40, BIN1, BRIX1, BTG1, C1R, C3, C3orf52, CABLES1, CAMK1D, CARHSP1, CATSPERB, CCL11, CCL2, CCN1, CD200, CD44, CD63, CDH18, CDON, CENPO, CFAP161, CFAP52, CFD, CFL1, CHL1, CHRDL2, CHST11, CLIC1, CLIP2, CMTM7, COL15A1, COL27A1, COL5A1, COL6A1, COL6A2, COX4I1, CTF1, CTSC, CTSL, CXCL1, CXCL10, CXCL12, CXCL2, CXCL8, CYP26B1, DAB2, DACT1, DCLK1, DLK1, DNMT1, DOCK2, DOCK8, EDNRB, ELANE, EPHX1, ETV6, FAM171A1, FAM20C, FAM227B, FBLIM1, FBLN1, FBLN2, FGF10, FGF12, FGF13, FGF7, FGFR4, FILIP1, FMNL1, FTL, FYB1, G0S2, GALNT2, GAS6, GCLM, GFPT2, GLA, GNA14, GPC5, GPR156, GPRC5A, GPX3, GPX4, GRIK4, GRIP2, GUK1, H2AZ1, H3-3B, HAS1, HES1, HGF, HIC1, HLA-A, HLA-C, HLA-E, HMCN2, HMOX1, HNRNPH2, HOMER1, HSP90AB1, HSPB1, HTRA3, ICAM1, ID2, IER3, IER5L, IFITM2, IFITM3, IGDCC4, IGFBP4, IL1R1, IL36R, IL40, IL4R, IL6, INSRR, IRAK2, IRF1, ITIH5, JUNB, KAZN, KCND3, KCNE4, KCNQ1, KDM6B, KSR1, LAMA4, LAPTM4A, LBP, LDHA, LDLR, LIF, LITAF, LRP1, LRP4, LSAMP, LSP1, MAPK4, MARCHF3, MARCKSL1, MEDAG, MFAP4, MGP, MGST1, MIDN, MRC2, MRGPRF, MRPL9, MS4A6A, MT-ATP6, MT-CO1, MT-CO2, MT-CO3, MT-CYB, MT-ND1, MT-ND3, MT-ND4, MT1E, MT2A, MTHFR, MX2, MYBPC3, MYC, MYDGF, MYH13, MYL6, NAMPT, NEK6, NFKB2, NGF, NOCT, NOVA1, NPAS2, NPPC, NR4A3, NXN, OSMR, PAMR1, PARP14, PCBP3, PCOLCE, PDE10A, PDE1C, PDGFRB, PGAP1, PGCKA1, PHLDB2, PIM1, PKNOX2, PLA2G2A, PLAT, PLAU, PLEKHG6, PLK2, PLN, PNRC1, PPP1R3C, PRICKLE1, PRIM1, PRKCB, PSMB5, PTGES, PTGFR, PTGIR, PTGIS, PTMA, PTN, PTPRO, RARRES1, RASD1, RCC1, REL, RELB, RERG, RET, RFTN1, RHBDD3, RIBC1, RIC3, RIPOR3, RNASE4, RNF24, RPL15, RPL3, RPL8, RPLP0, RPLP1, RPS11, RPS14, RPS18, RPS19, RRBP1, RUNX1, RYR2, S100A4, S100A6, SAMD4A, SELENBP1, SELENOM, SEPTIN9, SERPINE2, SERPINF1, SFRP1, SH3KBP1, SH3PXD2A, SHCBP1, SLC1A2, SLC22A4, SLC25A6, SLC2A3, SLC43A2, SLCO2B1, SLIT3, SNRPB, SOCS1, SOCS3, SORBS2, SPACA6, SPDYE2, SPSB1, SQSTM1, ST3GAL4, ST3GAL5, ST8SIA1, STEAP4, STING1, THBS2, TIMP1, TLL1, TMC6, TMEM176B, TMUB1, TNFAIP2, TNFAIP6, TNFRSF12A, TNNT2, TNS4, TPI1, TRAF4, TRIM47, TRIP10, TSPAN16, TSPYL5, TUBB, TYMP, UBASH3B, UGT2B7, USP39, VCAM1, VCAN, VEGFD, ZBTB7C, ZC3H12A, ZFP36, ZNF343, ZNF385A

Column: NIHMS1835045-supplement-Supp_table_21_3.xlsx-control_PKP2-Gene
Genes (214): ABCF1, ACADVL, ACE2, ACSL4, ACTN1, ADA, ADAM12, ADAMTS17, ADAMTS19, ADAMTS4, ADAMTSL2, AFAP1, AGBL1, AKR1C1, ANGPTL2, ANKRD1, APLNR, APOD, APOE, ATP1B3, ATP5F1D, BANP, BHLHE40, BIN1, BMPR1B, BTG1, C1GALT1, C1QTNF1, C1R, C3, CATSPERB, CCL11, CCL2, CFD, CHRDL2, CHSY1, CLEC12A, CMIP, COL15A1, COL5A1, COL6A1, COL6A2, COX4I1, CREB3L1, CSF3, CTSC, CTSL, CUEDC1, CXCL1, CXCL2, CXCL8, CYGB, CYP26B1, DGKI, DNMT1, ELANE, ENG, EPHB1, FAIM2, FAM184A, FAM227B, FAM43A, FAT1, FBXO2, FGF18, FGF7, FILIP1, FMNL1, FTL, GEM, GFPT2, GLI2, GNA14, GNAO1, GPC5, GPRC5A, GSTM3, GUCY1A1, GXYLT2, HAS2, HAS3, HES1, HGF, HMOX1, HOMER1, HOXB2, HTRA3, ICAM1, ID2, ID3, IDH2, IER3, IER5L, IFITM2, IGFBP4, IL1R1, IL6, INSRR, IRAK2, JUNB, KCNE4, KCNMB1, KCNQ1, KDM6B, KSR1, LAMA4, LDLR, LIF, LRP1, LRP4, LSAMP, LSM10, LSP1, MARCHF3, MARCKSL1, MEOX1, MRC2, MRGPRF, MT-ATP6, MT-CO1, MT-CO2, MT-CO3, MT-CYB, MT-ND1, MT-ND3, MT-ND4, MT1E, MT2A, MTHFD1L, MTHFR, MYBPC3, NAMPT, NCOR2, NDUFS2, NEK6, NFIL3, NGF, NGFR, NPPC, NR4A2, NR4A3, NRP1, NXN, OSMR, PDE10A, PDE1C, PDGFRB, PGAP1, PHLDB2, PIM1, PKNOX2, PLA2G2A, PLAT, PLAU, PLN, POU2F3, PRICKLE1, PTGFR, PTGIR, PTGIS, RARRES1, RASD1, REL, RELB, RNF122, RNF152, RPLP0, RPS18, RPS6KL1, RRBP1, RUNX1, RYR2, SELENBP1, SEPTIN9, SERPINE2, SH3BGRL3, SH3PXD2A, SLC29A4, SLC2A3, SLC7A1, SLC7A5, SLIT3, SORBS2, SPOCK3, SPSB1, SREBF1, ST3GAL4, ST3GAL5, STEAP2, SYNPO, TAGLN, TBX18, TBX20, TBX3, TGM2, THBS2, TLE2, TMEM100, TMEM176B, TMOD1, TNFAIP2, TNNT2, TPM4, TRPM2, TSHZ3, TTN, TWIST2, TYMP, USP36, VCAN, VEGFD, VWC2L, ZC3H12A, ZNF331

Column: NIHMS1835045-supplement-Supp_table_21_3.xlsx-control_PVneg-Gene
Genes (29): ADAMTS4, BHLHE40, C3, CCL11, CCL2, CD63, CFD, CTSC, CXCL1, FTL, GFPT2, HES1, HLA-E, IFITM3, KDM6B, LSAMP, MARCHF3, MEDAG, MT1M, MT1X, MT2A, NPPC, OSMR, PCBP3, PFN1, PLA2G2A, PLAU, RARRES1, TMEM176B

Column: NIHMS1835045-supplement-Supp_table_21_3.xlsx-control_RBM20-Gene
Genes (105): ABCB11, ADA, ADAMTS12, ADAMTS4, ADM, APLNR, APOD, ATP1B3, BANP, BHLHE40, C1QTNF1, C3, CCDC181, CCDC71L, CCL11, CCL2, CFD, CHRDL2, CHST11, CTSC, CXCL1, CXCL12, CXCL2, CXCL8, DHRS3, DLK1, DNMT1, EDNRB, EPHB2, FAM184A, FAM227B, FGF7, FMNL1, FTL, GFPT2, GNAO1, GPC5, GPX3, GRID2, HES1, HMCN2, HMOX1, HOMER1, ICAM1, ID2, IGDCC4, IGFBP4, IL1R1, INSRR, KAZN, KCNE4, KCNMB1, KCNQ1, LAMA4, LAMC2, LDLR, LGALS2, LSAMP, LSM4, LSP1, MARCKSL1, MRGPRF, MT-CO1, MT-ND4, MYC, NAMPT, NAT9, NAV3, NEK6, NGF, NPPC, NR4A3, PCBP3, PDE10A, PDE1C, PGAP1, PLA2G2A, PLAU, PRICKLE1, PTGES, PTGFR, PTGIR, PTX3, RARRES1, RASD1, RELB, RPLP0, S100A4, SEPTIN9, SLC7A5, SLIT3, SNRPE, SPSB1, ST3GAL4, SYNPO, TGM2, THBS2, TMEM176B, TNFAIP2, TNFAIP3, TNFAIP6, TNS4, UBASH3B, VEGFD, ZBTB7C

Column: NIHMS1835045-supplement-Supp_table_21_3.xlsx-control_TTN-Gene
Genes (260): ABCF1, ACKR3, ACSL4, ADA, ADAMTS17, ADAMTS19, ADAMTS4, ADAMTSL2, AEBP1, AFAP1, AKAP12, ALDH1A3, ANKRD33B, APLNR, APOD, APOL6, ARAF, ARHGEF3, ATP1B3, AUP1, B4GALT5, BANP, BCL3, BHLHE40, BIN1, BTG1, BZW2, C1QTNF1, C1R, C3, CATSPERB, CCBE1, CCDC200, CCL11, CCL2, CCN1, CD200, CD44, CDC42EP4, CENPO, CFD, CHL1, CHRDL2, CHST11, CHST9, CHSY1, COL5A1, CSMD2, CTH, CTSC, CTSL, CXCL1, CXCL10, CXCL12, CXCL2, CXCL8, CYB5D1, CYGB, DCLK1, DGKG, DGKI, DISC1, DNAJC27, DNMT1, DUSP1, EDNRB, EIF4A1, EMID1, EMP3, ENG, FADS2, FAM20A, FAM20C, FAM227B, FAT1, FBLN1, FGF10, FGF12, FGF7, FMNL1, FRMD3, FTL, GADD45B, GALNT2, GCLM, GEM, GFPT2, GNA14, GNAO1, GPRC5A, GPX3, GRID2, GTF2IRD1, H3-3B, HAS1, HAS2, HES1, HMOX1, HTRA3, ICAM1, ID2, IER2, IER3, IFI44L, IFITM2, IFITM3, IGDCC4, IGFBP4, IGFBP7, IL18R1, IL1R1, IL4R, IL6, IRF1, ISG15, JUNB, KAZN, KCND3, KCNQ1, KDM6B, KIAA1671, KLF10, KLHL25, KSR1, LAMA4, LDHA, LDLR, LITAF, LRP1, LSAMP, LTBR, MARCHF3, MAT2A, MEDAG, MGST1, MIDN, MRGPRF, MT-ATP6, MT-CO1, MT-CO2, MT-CO3, MT-CYB, MT-ND2, MT-ND3, MT-ND4, MT1A, MT1E, MT1M, MT1X, MT2A, MTHFD1L, MTHFR, MTUS2, MX2, MYBPC3, MYC, MYO10, NABP1, NAMPT, NAV3, NCOR2, NEK6, NFATC1, NFIL3, NGDN, NGFR, NOVA1, NPPC, NR4A1, NR4A3, NTRK2, OSMR, PALM, PAMR1, PCBP3, PCDH7, PCOLCE, PDE10A, PDE1C, PDE4B, PGAP1, PIM1, PKNOX2, PLA2G2A, PLAT, PLAU, PLAUR, PLCXD3, PLEKHA4, PLIN2, PLN, PLPP3, PNRC1, PPL, PTGFR, PTGIR, PTGIS, PTMA, RARRES1, RASD1, REL, RELB, RHOT2, RIGI, RNASE4, RNF122, RPL13A, RPL7, RPLP0, RPLP2, RSPO4, RUNX1, RYR2, S100A6, SBNO2, SCARA5, SEMA3A, SEPTIN9, SH3PXD2A, SIRPA, SLC22A4, SLC26A3, SLC2A3, SLC39A14, SLC7A5, SLIT3, SOCS3, SPACA6, SPDYE16, SPDYE2, SPSB1, ST3GAL4, ST3GAL5, STAT3, STEAP4, STK40, TACC2, TBX20, THBS1, THBS2, TMEM176B, TMEM88, TNFAIP2, TNFAIP6, TNFRSF1A, TNNT2, TPST1, TWIST2, TYMP, UBASH3B, USP39, VCAN, VEGFA, VEGFD, WARS1, WT1, ZBTB7C, ZFP36, ZNF331, ZNF589

Column: NIHMS1835045-supplement-Supp_table_34_8.xlsx-control_LMNA-Gene
Genes (96): ADAMTS6, AIFM2, ANGPTL4, APOD, ASRGL1, ATP1B1, ATP6V1C2, B4GALNT3, BCAS4, C1QTNF7, C7, CACNB2, CCDC9B, CEACAM1, CFD, CLCF1, CLMB, COCH, CORIN, COXFA4L2, DCN, DDX39A, DNAJC19, ESR1, ESR2, FADS3, FCN3, FHL2, FLYWCH2, FRMD3, FSD2, G0S2, GABRR2, GJA4, GPR17, GUCY1A2, HIGD1B, IGFBP5, KCNIP4, KCNJ1, KCNJ6, KLRG1, KNG1, LIN7B, LMNA, MEGF11, MEOX1, MGP, MYH6, MYO7B, NAGLU, NME9, NMRAL1, NOCT, NOXA1, NR2F2, NRN1, NTHL1, NUDT13, NUDT22, OSBP2, P2RY6, PAX8, PFKM, PGCKA1, PIGX, PIH1D1, PIR, PKD2L2, PPL, PPP1R13L, PSMD7, RARRES1, RGS5, RHBDD3, RIPOR3, RPA3, S100A6, SERPINF1, SLC16A4, SLC6A6, SMAD9, SMIM12, SPHK1, SREBF1, TBX3, TCF7, TIMP1, TINAGL1, TNK2, TRIML2, UBE2J1, UBXN8, VEPH1, ZNF302, ZNF565

Column: NIHMS1835045-supplement-Supp_table_34_8.xlsx-control_PKP2-Gene
Genes (132): ABCA1, ABITRAM, ACSM6, ADAMTS6, ADAMTS9, ADARB1, ADGRE5, AIFM2, ANK1, ARHGAP23, ARHGAP4, ASRGL1, ATP13A2, BCL2L14, BMS1, C8orf33, CALD1, CCDC9B, CD200, CD34, CD38, CEACAM1, CLCF1, CLMB, COL4A1, CRIM1, CXCL12, DDAH1, DDX39A, DYRK3, DYSF, EFR3B, EMCN, ENAH, ESR2, EXOC3L1, EXT1, FADS3, FAM167B, FCN3, FEZ2, G0S2, GABRR2, GBE1, GJA1, GNL3, GRB14, GUCY1A2, H4C3, HERC2, HMGXB3, HNRNPAB, HRH1, IFNAR1, IQCK, KCNJ1, KCTD15, KNOP1, LAMA4, LAP3, LMO4, MAP3K8, MAST2, MEGF11, MEOX1, MEOX2, MT-ATP6, MT-ND3, MYH6, MYLIP, MYO7B, NAGLU, NR5A2, NRN1, NTHL1, ORAI2, OSBP2, PDE10A, PDGFB, PGCKA1, PLA2G2A, PLCG2, PLCL1, PLEKHG5, PLS3, PMM2, PPP1R10, PPP1R13L, PPP1R3B, PTGER4, PTPRE, PYGL, RARB, RBM20, RFC3, RGS3, RHBDD3, RHD, RHOBTB1, RHOJ, RMND5B, SEMA6B, SFXN3, SHE, SLC38A2, SLC44A2, SLC6A6, SLC7A6OS, SOCS3, SOX13, SPAG1, SPHK1, SPINT2, SREBF1, STK38L, SWAP70, SYNE2, SYNPO, TBX3, THSD1, TM4SF18, TMC6, TNK2, TRAK1, TTC33, UBE2J1, VANGL2, VSIR, WASHC1, ZBTB6, ZFP36L2, ZNF608

Column: NIHMS1835045-supplement-Supp_table_34_8.xlsx-control_PVneg-Gene
Genes (99): ACSM6, ACTN2, ADH1B, ADIRF, ANKRD2, APOE, ARFRP1, ASB15, ATP1A2, ATP1B1, BCO2, C3, C7, CACNB2, CCDC9B, CCL2, CD34, CDH2, CENPT, CFD, CKMT2, CLCF1, CSDC2, CXCL12, CYC1, CYP4X1, CYP4Z1, ESR2, FADS3, FCN3, FHL2, FHOD3, FSD2, GADD45GIP1, HACD1, HARS2, HEXIM1, HRH1, KLHL31, LDB3, LGALS3, LYG2, MEGF11, MGST1, MLIP, MYBPC3, MYH6, MYL9, MYO7B, MYOCD, MYOM1, NAGLU, NALCN, NCAM1, NEXN, NR2F2, NRN1, NUDT22, OLFML2A, ORMDL1, PALLD, PDE4DIP, PGAM2, PGCKA1, PIM3, PLA2G2A, PNRC1, PPL, RAB32, RARB, RBFOX1, RBM20, RBM24, RGS5, RHBDD3, RHD, RNF150, RPLP0, RYR2, SGCD, SLC25A3, SLC29A1, SLC8A1, SNCG, SORBS2, SREBF1, SRSF10, SYF2, TBX20, TECRL, TINAGL1, TM4SF18, TMEM178B, TNNT2, TRDN, TTN, TUBB4B, ZBTB6, ZNF302

Column: NIHMS1835045-supplement-Supp_table_34_8.xlsx-control_RBM20-Gene
Genes (17): ADAMTS6, CCL2, CD34, CDH13, CLMB, CORIN, CSGALNACT1, EMCN, GASK1B, NR2F2, PPP1R3B, PTCHD4, RGS5, SLC12A2, TM4SF18, TMC1, ZNF608

Column: NIHMS1835045-supplement-Supp_table_34_8.xlsx-control_TTN-Gene
Genes (188): A2M, ACTA2, ACTB, ACTG1, ADAMTS6, ADH1B, ADIRF, AKR1C3, ANXA1, AP2M1, APLN, APOD, APOE, APOL1, APOL2, ARID5B, ARL16, ASS1, B4GALNT3, BATF2, BNC2, C11orf96, C1R, C3, C7, CACNB2, CAV1, CAVIN3, CCDC9B, CCL2, CCN1, CCND1, CD34, CD63, CDH13, CFD, CHODL, CITED2, CLMB, COL6A3, COXFA4L2, CPLX1, CRIM1, CST3, CXCL1, CXCL10, CXCL12, DACH1, DCN, DIPK1B, DRD4, DYNLT1, DYSF, EDN1, EMCN, ENAH, ENO1, ERP29, ESR1, ESR2, ETS2, FABP4, FABP5, FADS3, FAM167B, FCN3, FTL, GABRR2, GALE, GASK1B, GBE1, GIMAP7, GNG11, H2AJ, HERC2, HLX, HMCN1, HRCT1, HSPA5, IER3, IFI27, IFITM2, IGFBP5, IGFBP7, KDR, LAP3, LGALS3, LMNA, LPAR6, LSR, M6PR, MAP3K8, MEGF11, MEOX1, MGP, MGST1, MMRN2, MYCT1, MYH6, MYL6, MYO7B, MYOF, NAGLU, NBL1, NOVA1, NR2F2, NR5A2, NRN1, NTHL1, NUPR1, OCIAD2, OLFML2A, PAX8, PCBP1, PDGFRB, PGCKA1, PIK3C2G, PLA1A, PLA2G2A, PLS3, PNRC1, PPL, PRDX1, PTGER4, PTMA, RAB32, RABAC1, RAMP3, RASSF9, REEP2, RGS16, RGS5, RHBDD3, RHOBTB1, RNASE1, RPL10A, RPL3, RPLP0, RPS15, RPS18, RPS25, S100A10, S100A11, S100A4, S100A6, SAT2, SDF2L1, SERPINF1, SERPING1, SFXN3, SLC44A2, SLC6A6, SPARC, SPCS2, SPHK1, SPRY1, SREBF1, SRSF10, STEAP4, STK38L, SYF2, SYNE2, SYPL1, TBX3, TFPI2, TGFBR2, TIMP1, TINAGL1, TM4SF1, TM4SF18, TMEM178A, TMEM26, TMEM88, TMSB4X, TPPP3, TRIB2, TRIML2, TUBB2A, TXNRD1, UBE2J1, VAMP5, VANGL2, VSIR, ZBTB6, ZFP36L2, ZNF436, ZNF608, ZNRD2

Column: NIHMS1835045-supplement-Supp_table_44_1.xlsx-LMNA_control-Gene
Genes (285): A2M, ACACB, ACOT11, ADAMTS10, ADGRG6, ADGRG7, AFF3, AHDC1, AKR1B1, ALCAM, ALDH7A1, ALOX15B, ANKAR, ANKRD33B, ANKS1A, ANXA4, APBA1, ARAP3, ARHGAP10, ARHGAP12, ARHGEF10L, ARID1B, ARRDC2, ATP13A1, AUH, AXL, AZIN1, BMP5, BTBD2, C1orf21, C5, CCDC40, CCNB2, CCND3, CCNG2, CCNY, CD163, CDC42EP3, CELF2, CENPE, CEP192, CERS6, CHKA, CHPT1, CLEC4E, CLHC1, CLMN, COL14A1, COL9A2, CPM, CPSF6, CRISPLD2, CSF1R, CSGALNACT1, CTDSPL, CTTNBP2, DAAM1, DAPK1, DEPTOR, DERA, DGKH, DHRS3, DHRS9, DICER1, DIP2B, DIP2C, DOCK5, DPEP2, DTNA, EBI3, EFNA5, ELL2, ELMO1, EPHX2, ERI3, EXTL2, FAM111A, FAM117B, FAR2, FBXO31, FGD2, FHIT, FKBP5, FMN1, FOCAD, FOS, FOSB, FOXN3, FRAT1, FRRS1, GAB1, GALNT14, GALNT2, GARNL3, GCLC, GFOD1, GLCCI1, GLIS3, GNAS, GNB5, GPR34, GRAMD2B, GRB10, HBB, HCLS1, HECTD4, HERPUD1, HHAT, HP1BP3, HTRA1, IER5, IGF1R, IGSF21, IMMP2L, INPP5A, INSR, INTS10, JADE2, JAK1, JPH2, KAT6A, KCNMA1, KIAA0513, KIAA1217, KLF7, KLHL24, LDLRAD4, LHFPL6, LRBA, LRRK1, LTBP2, MAN1A1, MAN2A1, MAST4, MB, MEGF6, MIS12, MITF, MRC1, MRPL3, MS4A14, MS4A4A, MS4A4E, MXD4, MYO1E, NAALADL2, NBEA, NBPF26, NCK2, NCOA3, NCOA4, NDE1, NFIL3, NFKBIA, NHSL1, NID1, NPPB, NR2F6, NR4A1, NUDT16, NUP210, OGFRL1, P2RY12, P2RY8, PABPC4, PALD1, PAOX, PARVG, PDE3A, PDE3B, PDE4D, PDGFB, PDGFC, PDK4, PELI2, PER1, PHLDA1, PHLPP1, PIAS2, PICALM, PIEZO1, PIK3IP1, PKP2, PLCB1, PLCE1, PLCL1, PLEKHA1, PLIN2, PLXND1, PML, PMS1, PRKCE, PRKCH, PSMA1, PSME4, PSTPIP2, QTMAN, RALGAPA2, RASSF4, RBMS3, RCAN1, RHOBTB3, RIN3, RNF115, RPS6KA2, RTN1, RYBP, SAP30, SERPINE1, SESN1, SFMBT1, SFMBT2, SFXN5, SGCD, SH3BP5, SHMT1, SIMC1, SIRT1, SIRT5, SLC18B1, SLC19A2, SLC1A3, SLC22A23, SLCO3A1, SMAP2, SMARCA2, SMIM3, SMYD4, SNCAIP, SNTB1, SORT1, SPATA9, SPATS2L, SRGAP1, SRGAP2, SRGAP2B, ST6GALNAC3, STK39, STX16, SUPT3H, SYCP3, SYNE3, TAFA2, TBC1D16, TBXAS1, TCF7L1, TEX2, TFCP2L1, TFPI, THRB, TLR2, TM6SF1, TMEM255B, TNFRSF21, TNS2, TPK1, TRAF5, TSC22D3, TSHR, TSPAN14, TTC39C, TTN, TXN, TXNIP, UACA, USP24, USP53, UST, WASF2, WASHC2A, WASHC2C, WDR36, WDR41, WWOX, XG, YWHAQ, ZBTB16, ZC3H12D, ZDHHC14, ZFAND5, ZMIZ1, ZNF117, ZNF189, ZNF507, ZNF846

Column: NIHMS1835045-supplement-Supp_table_44_1.xlsx-PKP2_control-Gene
Genes (207): A2M, ACACB, ACOT11, ADAMTS10, ADGRG6, ADM, AFF3, AKR1B1, ALCAM, ALOX15B, APH1B, ARHGAP42, ARHGEF10L, ARRDC2, ARRDC3, ATP2B4, AXL, BRINP1, C5, CACNB4, CCDC40, CCND3, CD163, CD99, CDC42EP3, CEBPD, CELF2, CERS6, CHKA, CHLSN, CHPT1, CLEC4E, CNTRL, COMT, CPM, CRISPLD2, CSGALNACT1, CTDSPL, CTPS2, CTTNBP2, DAAM1, DAAM2, DBN1, DDIT4, DEPTOR, DERA, DLGAP2, DOCK5, DTNA, DUSP1, ELL2, ELMO1, EVA1C, FAM111A, FAM117B, FAM153A, FAM171B, FAR2, FGD2, FGD4, FGL2, FGR, FKBP5, FMN1, FOS, FOXN3, FRAT1, GAB1, GALNT2, GAN, GARNL3, GFOD1, GLCCI1, GLIS3, GNB5, GPR12, GPR153, GRAMD2B, GRB10, GREB1, HBB, HCLS1, HECTD4, HERPUD1, HS3ST3B1, HYKK, IER5, IGSF11, IGSF21, IMMP2L, INSR, INTS10, IQCJ-SCHIP1, ITPK1, KAT2B, KCNE1, KCNMA1, KLF9, LDLRAD4, LHFPL6, LMOD2, LRBA, MAN1A1, MAP3K6, MARVELD1, MEGF6, MEGF9, MPPED2, MPRIP, MRC1, MSI2, MT2A, MXD4, NAALADL2, NBPF26, NCOA3, NFKBIA, NHSL1, NUDT16, OGFRL1, OLFML1, P2RY12, PALD1, PAOX, PARVG, PDE3B, PDK4, PER1, PHLPP1, PIEZO1, PKP2, PLIN2, PLK4, PLS1, PMS1, PRKCE, PRKCH, PRR16, PSMA1, PSME4, PSTPIP2, PTEN, PTPRG, RBMS3, RCAN1, RGS1, RHOB, RHOBTB3, RIN3, RPL39L, RUMY4, SERPINF2, SERPINI2, SESN1, SGCD, SH3BP5, SH3TC1, SHMT1, SIRT5, SLC19A2, SLC1A3, SMAP2, SMCHD1, SMIM17, SMYD4, SORT1, SPATA9, SPTLC2, SRGAP1, SRGAP2, SRGAP2B, SRGAP2C, SUSD6, SYNE3, TACR1, TAF4B, TBC1D16, TBXAS1, TCF7L1, TEX2, TFCP2L1, THRB, TIMP3, TLR2, TM6SF1, TMTC1, TNS2, TRAF5, TRIM22, TSC22D3, TXN, TXNIP, UST, WASF2, WASHC2A, WASHC2C, WNT5B, YAF2, ZBTB16, ZC3H12D, ZDHHC14, ZFAND5, ZNF189, ZNF562, ZNF706, ZNF823, ZNF846

Column: NIHMS1835045-supplement-Supp_table_44_1.xlsx-PVneg_control-Gene
Genes (122): A2M, ADGRF5, AFF3, AHDC1, AHNAK, AKAP13, ALCAM, ANKRD28, ANKS1A, ANXA1, ARAP3, ARRDC2, ARRDC3, ATXN1, CCND3, CD163L1, CD84, CDK6, CHKA, CHST10, CLEC4E, COL8A1, CPM, CRISPLD2, CSGALNACT1, CTDSPL, DHRS9, DIP2B, DLGAP2, DSCAML1, ELL2, ELMO1, FCHSD2, FKBP5, FOS, FOSB, FOXN3, FRAT1, GAB1, GALNT2, GARNL3, GLCCI1, GLDN, GLIS3, GRK3, HCLS1, HP1BP3, IFI44, IGF1R, IGSF10, IGSF21, INSR, INTS10, IRF2BP2, ITGA1, KCTD3, KLF7, KLF9, L3MBTL4, LDLRAD4, LENG8, MAN1A1, MAP2, MECOM, MITF, MRC1, NAALADL2, NHSL1, NLRP1, NOX4, NPPB, OGFRL1, P2RY12, PALD1, PDE3B, PDE4D, PDGFB, PDGFC, PDK4, PELI2, PER1, PHLPP1, PICALM, PLXND1, PRKCH, PRKCZ, PSME4, PSTPIP2, PTPN4, RIN3, SERPINF2, SGMS1, SH3BP5, SHMT1, SLC1A3, SLC26A3, SMAP2, SNTB1, SNX10, SORT1, SPIDR, SRGAP1, SRGAP2, SSBP2, SUPT3H, TBXAS1, TEX2, THNSL1, TLE1, TLR5, TM6SF1, TRAF5, TSC22D3, USP24, WASF2, WASHC2A, XAF1, ZBTB16, ZC3H12D, ZMAT1, ZMIZ1, ZNF846

Column: NIHMS1835045-supplement-Supp_table_44_1.xlsx-RBM20_control-Gene
Genes (75): A2M, ADAMTS10, ALCAM, ANPEP, ARHGEF10L, ARRDC2, CELF2, CERS6, CHPT1, CLEC4E, CPM, CSGALNACT1, DDIT4, DOCK5, DUSP1, ELL2, ELMO1, FAM117B, FKBP5, FOS, GALNT2, GFOD1, GLCCI1, GLIS3, GRB10, HBA2, HBB, INSR, ITGB8, JMJD8, KCNE1, KCNMA1, KLF2, LHFPL6, LMO1, LMOD2, MAN1A1, MITF, NHSL1, OGFRL1, PALD1, PDE3B, PDGFC, PDK4, PELI3, PKP2, PLAC8, PRKCE, PSMA1, PSME4, PSTPIP2, RCAN1, RCN3, SDC2, SH3BP5, SIRT5, SLC11A1, SLC1A3, SMCHD1, SORT1, SRGAP1, SRGAP2, SRGAP2B, ST6GALNAC3, TMEM255B, TSC22D3, TTLL7, TXNIP, USP53, WASHC2A, WFS1, ZBTB16, ZDHHC14, ZFAND5, ZNF846

Column: NIHMS1835045-supplement-Supp_table_44_1.xlsx-TTN_control-Gene
Genes (138): ABAT, ACACB, ACTC1, ADAMTS10, ADGRG6, AFF3, ALCAM, ANKRD1, ARHGAP42, ARHGEF10L, ARL17B, ARRDC2, BACH2, BCL2, CALCRL, CAMTA1, CCND3, CCNY, CELF2, CERS6, CHKA, CHPT1, CLEC4E, COL14A1, CPM, CPSF6, CRISPLD2, CSGALNACT1, CTDSPL, DES, DLGAP2, DOCK5, DPEP2, DTNA, EBI3, EEF1A2, EGR1, ELMO1, ENGASE, FAM111A, FAM117B, FAM153A, FGD2, FKBP5, FMN1, FOXN3, FRAT1, GAB1, GALNT2, GARNL3, GFOD1, GLCCI1, GLIS3, GNB5, GPSM1, GRB10, HBB, HCLS1, HECTD4, HP1BP3, IGF1R, IGSF21, IMMP2L, INSR, KAT6A, KCNMA1, LDLRAD4, LMOD2, LONRF1, MAN1A1, MB, MEGF6, MRC1, MRPL10, MS4A14, MSI2, MYL2, NCOA3, NHSL1, NLRP1, NPPB, OGFRL1, P2RY12, PALD1, PDE3B, PDE4D, PDGFC, PDK4, PELI2, PER1, PHLPP1, PICALM, PKP2, PML, PRKCE, PRKCH, PSMA1, PSME4, PSTPIP2, RABL2A, RANBP17, RCAN1, RHOBTB3, RIN3, SDK1, SESN1, SH2D4A, SH3BP5, SLC1A3, SLC25A4, SMAP2, SMARCA2, SORT1, SRGAP1, SRGAP2, SRGAP2B, SUPT3H, SYCP3, TBC1D16, TBXAS1, TCAP, TCTN2, TEX2, THRB, TLE1, TMC7, TPM1, TRPM3, TSC22D3, TSHR, USP24, WASHC2A, WNT5B, ZBTB16, ZDHHC14, ZMIZ1, ZNF189, ZNF846

Column: NIHMS1835045-supplement-Supp_table_34_5.xlsx-LMNA_control-Gene
Genes (28): ADGRL4, BMP6, COL8A1, CPED1, CRYBG1, FGD4, FKBP5, FLT1, FMO2, GFOD1, GRB10, HSPA1A, LAMA2, LNX1, MCTP1, MRTFB, MT1M, NALF1, NOSTRIN, NOX4, PALMD, POSTN, PREX2, PTCHD4, SPARCL1, VCAN, VWF, ZBTB16

Column: NIHMS1835045-supplement-Supp_table_34_5.xlsx-PKP2_control-Gene
Genes (14): AGMO, DEPTOR, FKBP5, KCNIP4, MTUS1, NR4A1, PDZRN4, PTPN20, REPS2, SPC25, TRABD2B, TSC22D3, ZBTB16, ZCCHC14

Column: NIHMS1835045-supplement-Supp_table_34_5.xlsx-PVneg_control-Gene
Genes (17): BCORL1, CIITA, CXCL10, EPSTI1, FLT1, GOLM1, IFI44L, MX1, MX2, PI16, PLVAP, RRP1, SAMHD1, TRIM22, TRIM5, XAF1, ZBTB16

Column: NIHMS1835045-supplement-Supp_table_34_5.xlsx-RBM20_control-Gene
Genes (14): CPED1, FLT1, FOS, ID1, MCF2L, MGAT4A, PDE10A, PTPRG, PTPRT, RGCC, SMAD6, TCF15, TPO, TSC22D3

Column: NIHMS1835045-supplement-Supp_table_31.xlsx-control_LMNA-Gene
Genes (192): ABCC9, ABHD10, ABITRAM, AGT, AIFM2, AIMP2, AKAP19, AKR1C3, ALDH1A2, ALKBH4, ANGPTL1, ANKRD33B, APOBEC2, APOD, ARL16, ASB14, ASPN, ASRGL1, ATAD5, ATP13A3, ATP1B1, B4GALNT3, BCL2L14, BMPER, C14orf119, C14orf180, C1QTNF7, C1R, C22orf23, CARHSP1, CBR1, CBR3, CBX6, CCDC196, CCL2, CDC25B, CFD, CHRM3, CLCF1, CLMB, CLMP, COL1A2, CORIN, COX5A, COXFA4L2, CPE, CRLF1, CSKMT, CTSC, CXCL17, DARS2, DCN, DDX39A, DNAJC19, DRC2, DTX1, DUOX1, DYSF, ECM1, EMP3, ERP29, ESR1, ESR2, FAHD1, FCN3, FRMD3, FSD2, FUCA2, FUOM, G0S2, GABRR2, GALE, GJA4, GPR17, GRAMD1B, GRIK1, GSS, GTF3C6, GUCY1A1, GUCY1A2, H2AJ, HEXIM1, HIGD1B, ICAM1, IGFBP5, INHBA, IQCK, KCNJ1, KIF26B, KNG1, KNOP1, LACTB2, LARP6, LIN7B, LINGO2, LPAR6, LY96, M6PR, MEGF11, MEOX1, MEST, MGST1, MLX, MPG, MYH6, MYL6B, MYO7B, NAGLU, NFE2L3, NOCT, NR2F2, NR6A1, NRG4, NRGN, NTHL1, NTN1, NUDT13, NUTF2, OPCML, ORAI2, PALS1, PDE1A, PDGFRB, PEX10, PFKM, PGCKA1, PIH1D1, PIK3C2G, PKD1L3, PKD2L2, PLA1A, PLET1, PLTP, PPL, PRB2, PRPF40B, PRRG2, PRSS48, PSMD7, PTGIS, PTP4A3, PTRH1, RARRES1, REDIC1, RGS5, RHBDD3, RHBDL2, RNF212B, ROBO1, RPP38, S100A4, S100A6, SAT2, SEMA3A, SERPINB1, SERPINF1, SESN3, SLC3A2, SLC6A6, SMAD9, SNRNP35, SNRPD1, SPAG6, SPDYE3, SPDYE5, SPHK1, SRD5A3, SREBF1, STEAP4, SUMF2, TAC4, TBX3, TCEAL3, TEX14, TIMP1, TINAGL1, TMEM220, TMEM223, TMEM38A, TRIML2, TRPM3, UBE2J1, UBXN8, USP50, VEPH1, WDR83, YIPF2, ZNF425, ZNF552, ZNF565, ZNF7, ZNF821

Column: NIHMS1835045-supplement-Supp_table_31.xlsx-control_PKP2-Gene
Genes (180): AAK1, ABITRAM, ACSM6, ADAMTS9, ADGRE5, ANK1, ARHGAP23, ASRGL1, ASS1, ATP13A3, ATP1B1, BAHCC1, BCL2L14, BMPER, BMPR1A, C8orf33, CADM2, CALD1, CBX6, CCDC71L, CCDC85C, CD200, CD34, CD38, CEACAM1, CGAS, CLCF1, CLIC5, CLMB, COL15A1, COL3A1, COL4A2, CORIN, CP, CPNE5, CTNNAL1, CTSC, CXCL12, CYB561D1, DACH1, DDAH1, DDX39A, DOK5, DPF3, DRC2, DYSF, EFR3B, EMCN, ENAH, ESR2, EXT1, FADS3, FAM167B, FCN3, FEZ2, FGD3, FGD6, FSD2, G0S2, GABRR2, GALE, GASK1B, GBE1, GIMAP7, GRAMD1B, GRB14, GUCY1A1, GUCY1A2, H4C3, HEXIM1, HHEX, HMGXB3, HRH1, HS3ST1, IFNAR1, IQCK, ISM1, JAK3, KCNJ1, KCNJ2, KCTD15, KITLG, KLHL4, KNOP1, LAMA4, LAP3, LBH, LEAP2, LGALS2, LMO4, LONRF3, LRRC39, MEGF11, MEOX1, MEST, MGST1, MKKS, MMD, MYH6, MYO18A, MYO1H, NAGLU, NID2, NKIRAS2, NR1H3, NR5A2, NRN1, NRP1, ORAI2, PEX10, PGCKA1, PIGX, PKD1L3, PLA2G2A, PLBD1, PLCL1, PLEKHG6, PLEKHO1, PLS3, PNKP, PPP1R3B, PRB2, PTGER4, RAB30, RARG, RASGRP3, RASSF9, RBM20, RBP1, REST, REXO4, RFC3, RGS3, RHBDD3, RHBDL2, RHD, RIC3, ROBO4, SEMA6B, SERPINE3, SESN3, SHE, SLC16A7, SLC38A2, SLC44A2, SLC6A6, SLC7A6OS, SMYD1, SNRNP35, SOCS3, SPAG1, SREBF1, ST8SIA4, STK38L, SYNM, SYNPO, TAC4, TACO1, TAGLN, TBX20, TBX3, TCHP, TEX14, THSD1, TIMM8B, TM4SF18, TMEM26, TNFSF10, TNK2, TRIM8, TTC33, UBE2J1, VSIR, WASHC1, XKR4, ZBTB24, ZEB2, ZNF22, ZNF425, ZNF608
